Paper: PMC5214175
Gene lists read by software from the paper's tables and supplementary files (Rummagene). Names were converted to human gene symbols, whatever the organism studied; row order is not kept.

Column: NIHMS790817-supplement-11.xlsx-Table_S8-Table_S8_Frequency_of_CNAs_affecting_genes-of-interest_based_on_previously_published_data_Bouska_et_al_2013
Genes (5): ARID1A, ARID1B, CARD11, CD69, TNFAIP3

Column: NIHMS790817-supplement-6.xlsx-Sheet1-Unnamed_3
Genes (755): ABCA12, ABCA4, ABCA5, ABCC3, ABCC9, ABCG2, ABLIM1, ABTB3, ACACB, ACSM6, ADAM2, ADAMTS18, ADAMTS20, ADAP2, ADCY3, ADCY9, ADGB, ADGRA3, ADGRL2, ADGRV1, ADH6, ADNP, AFAP1, AFF4, AGRN, AK7, AKAP13, AKAP19, AKNAD1, AKR1B10, ALG1L2, ALMS1, ALS2CL, ALX1, AMY2A, ANGEL1, ANXA1, AP2A1, AP2B1, APC2, APOBR, ARFGEF3, ARHGAP11B, ARHGEF1, ARHGEF15, ARHGEF2, ARID1A, ARID1B, ARID4B, ARID5B, ARMCX4, ARRDC2, ARSI, ASS1, ASTE1, ASTN2, ASXL2, ATF7IP2, ATG4B, ATP10A, ATP13A5, ATP1A2, ATP2B2, AXIN2, AXL, B2M, B3GNT2, B4GALT7, BBX, BCAS3, BCL10, BCL11A, BCL2, BCL2L13, BCL6, BCOR, BDKRB2, BIRC6, BMAL1, BMPER, BMPR1A, BOLL, BPTF, BRCA1, BRCA2, BRD10, BRD8, BRF2, BRINP3, BRIP1, BTG1, BTG3, CABIN1, CACNA1C, CACNA1D, CACNA1E, CACNA2D1, CAGE1, CAMK2B, CAMSAP1, CAMSAP2, CARD11, CARS1, CASP5, CATSPERG, CAV3, CBARP, CBL, CC2D2B, CCDC102B, CCDC136, CCDC150, CCDC154, CCDC17, CCDC180, CCDC186, CCDC25, CCDC91, CCNB3, CCND3, CCR3, CCSER2, CCT4, CD101, CD19, CD22, CD36, CD46, CD58, CD79B, CDC50A, CDH10, CDH16, CDH6, CDH7, CDH9, CDHR2, CDK16, CDS2, CEBPZ, CEP162, CEP192, CFAP44, CFAP65, CFAP70, CFAP77, CFAP95, CHAT, CHD9, CHRDL1, CIC, CKAP2, CLCNKA, CLEC1A, CLSTN3, CNOT3, CNTNAP3B, COL12A1, COL22A1, COL5A2, COL6A1, COL7A1, COPB2, CPSF1, CR1, CRACD, CRB1, CREB3L3, CREBBP, CRIM1, CRLF1, CSNK1D, CSRNP3, CSTF2T, CTBP2, CTIF, CTNNA1, CTTNBP2, CUL5, CUL7, CWC27, CYP1A1, CYP1A2, CYP4A11, CYP51A1, DACH1, DAGLA, DAZAP1, DCHS1, DDO, DDX11, DDX20, DDX25, DDX3X, DEPDC5, DGKB, DGKZ, DHX29, DIP2A, DIS3L, DLC1, DMD, DMXL1, DNAJC13, DNER, DNPEP, DOCK10, DOCK2, DOCK3, DPP10, DROSHA, DSC1, DSPP, DST, DTX1, DYNC1I2, ECT2, EDEM3, EDRF1, EEF1A1, EFCC1, EFHB, EFNA3, EGR2, EIF2AK1, EIF4A1, ELF3, EML6, EP300, EP400, EPG5, EPHA10, EPHA5, EPHA6, EPHB1, ERC1, ERC2, ERICH3, ERLEC1, ESCO1, ETS1, ETV3, EXOSC9, EZH2, FAM194C, FANCA, FANCE, FANCL, FAS, FASN, FASTKD3, FAT1, FAT4, FBN1, FBXW10B, FBXW7, FCGBP, FCHO1, FER1L5, FLG, FLII, FMN2, FMO2, FNDC3B, FOCAD, FOLH1, FOXO1, FRAS1, FREM2, FRMPD1, FRY, FRYL, FSTL5, FTH1, FUBP1, FYCO1, GABRQ, GADL1, GAL3ST4, GALR1, GARNL3, GARRE1, GBP2, GCN1, GGPS1, GINS2, GLIS2, GLRA1, GLRB, GNA13, GNAS, GOSR2, GP6, GPCPD1, GPRASP1, GPRIN1, GPS2, GRK2, GSTM4, GYS1, H1-2, H1-3, H1-4, H2AC17, H3C1, H3C2, HAPSTR1, HDAC5, HEATR3, HELZ, HEMGN, HHATL, HLCS, HMCN1, HMGB1, HMGCR, HMGN5, HNRNPH3, HPS5, HSD3B2, HSPA6, HSPG2, HTT, HUNK, HUWE1, HVCN1, HYDIN, IFNA16, IFT172, IGFN1, IGSF1, IGSF3, IKZF1, IKZF3, IL2RG, IL4R, IL7R, ING1, INO80, INPP5F, IPO8, IRF4, IRF8, ITGA2B, ITGA6, ITPKB, IWS1, JPT1, KCMF1, KCNIP2, KCNK5, KDM4D, KDM6A, KIF16B, KIF5C, KL, KLHL6, KNOP1, KTI12, LAMA1, LCN8, LCOR, LEPR, LGR6, LIMD2, LIX1L, LLGL2, LMX1B, LONRF2, LOXHD1, LPCAT2, LRCH2, LRP10, LRP1B, LRRC23, LRRC37B, LRRC39, LRRC66, LRRK2, LRTM3, LTBP1, LTN1, LUZP2, LY86, MACF1, MAGEB18, MAGEE2, MAGT1, MAP2K1, MAP3K1, MAPRE1, MBD1, MDN1, MED15, MEF2B, MGA, MIA3, MICU3, MMP20, MON2, MPDZ, MRC2, MRPS5, MRTFA, MTNAP1, MYC, MYD88, MYH9, MYO10, MYO16, MYO1A, MYOM1, MYT1, NBEAL1, NBN, NCKAP1, NCKAP5, NCOA2, NCOR1, NCOR2, NDST3, NEB, NEK4, NEK6, NEK9, NETO1, NFRKB, NIN, NKAP, NLRP13, NMI, NOTCH2, NOVA1, NPIPA5, NPY2R, NRAS, NRP1, NRXN1, NSD2, NSD3, NSG1, NUGGC, NUP210L, NXF3, ODAD1, OPCML, OPN5, OR4A5, OR4K2, OR4M2, OR56A3, OR5B2, OR6C6, OR8H3, OSCP1, PABPC3, PABPC4L, PACRG, PARD3, PASK, PATL1, PAX5, PCCA, PCDH11X, PCDH15, PCDH7, PCDHGA11, PCDHGA3, PCLO, PDE4DIP, PDPR, PDZD11, PEG3, PELI1, PER1, PGBD5, PGLYRP3, PGM2L1, PHF6, PHLPP1, PHOSPHO1, PI4KA, PI4KB, PIEZO2, PIK3R1, PIM1, PITRM1, PIWIL3, PIWIL4, PLCB4, PLXNA4, PNLIPRP1, PNPLA3, PNPLA6, POLK, POLR2A, POLR3B, POLR3GL, POM121, PON1, POU2F2, PPID, PPP1R10, PPP1R7, PPP3R1, PPP4C, PPP4R3A, PPP6R3, PRDM1, PRDM15, PRH2, PRICKLE2, PRIMPOL, PRKCH, PRL, PRPS1, PRR21, PRSS16, PSMA8, PSMC4, PTCH1, PTEN, PTPRK, PTPRT, PUS7, PXDN, PYCR2, RAB3GAP2, RAB7A, RAD21L1, RALGPS2, RAPGEF2, RAPGEF5, RARA, RASGRP4, RB1, RBM15, RBM41, RBPMS2, RECQL4, RELN, RFXAP, RHOH, RIN3, RIOK2, RNF144B, RNF213, RNMT, ROBO1, RORA, RPAP1, RPL7A, RPLP0, RPN2, RRAGC, RRP1B, RUNX3, RYR3, S1PR2, SARDH, SCLT1, SCN11A, SCN4A, SDK1, SEMA5A, SEMA6A, SEMA6D, SERAC1, SETD2, SETD5, SFN, SGK1, SH3BP5, SHB, SHQ1, SIN3A, SIRPB1, SLC17A1, SLC1A2, SLC22A9, SLC26A7, SLC30A8, SLC33A1, SLC35F5, SLC4A11, SLC4A7, SLC5A3, SLC6A17, SLC7A14, SLC7A8, SLC9A8, SLCO1B3, SLITRK3, SLITRK4, SLITRK5, SLITRK6, SLU7, SLX4IP, SMARCA4, SMC1B, SMPD1, SNED1, SOCS1, SOCS7, SORCS1, SORCS2, SOX10, SPACA9, SPAG5, SPAST, SPATA20, SPATA31C1, SPATA31C2, SPEN, SPINK5, SPOCD1, SPTBN1, SPTBN5, SRSF11, SSTR1, STARD7, STAT2, STAT3, STAT6, SUCNR1, SUGCT, SULT1A1, SULT1E1, SVEP1, SYCP1, SYNE1, TAF1, TAF2, TAP1, TAS1R2, TATDN3, TBC1D24, TBC1D32, TBC1D5, TBC1D9B, TBL1XR1, TCERG1, TCOF1, TENM2, TENM3, TET2, TEX14, TEX15, TFG, TG, TGFB2, TGFBR3, TGM5, TGM7, THAP4, THBS1, THBS4, THOC2, THOC6, TIGAR, TIGD2, TINF2, TLR1, TLR2, TLR4, TM2D3, TM9SF4, TMC8, TMEM245, TMEM51, TMEM67, TMPRSS11A, TMSB4X, TNFAIP3, TNFRSF14, TNXB, TOM1, TOPBP1, TP53, TPP1, TPR, TRAF3, TRPS1, TSC2, TSPOAP1, TTBK1, TTC27, TTN, TUBA4A, U2AF1, U2AF2, U2SURP, UBA1, UBAP2, UBAP2L, UBC, UBE2A, UBQLN4, UBR1, UBR4, UNC13B, UNC80, UPF1, UPF2, USH2A, USP19, USP26, VCX3B, VEZT, VIP, VPS26C, VPS33B, WDFY3, WDR35, WDR48, WDR7, WDR82, WIF1, WNK3, WNT3A, XYLT2, YARS1, YIPF3, ZBTB14, ZC2HC1A, ZDBF2, ZDHHC4, ZEB2, ZFHX3, ZFP1, ZFP2, ZFP36L1, ZFYVE1, ZG16B, ZKSCAN3, ZNF141, ZNF142, ZNF18, ZNF184, ZNF208, ZNF217, ZNF256, ZNF292, ZNF302, ZNF324, ZNF415, ZNF492, ZNF571, ZNF594, ZNF608, ZNF611, ZNF717, ZNF730, ZNF804B, ZSCAN12

Column: NIHMS790817-supplement-7.xlsx-Table_S4-Unnamed_2
Genes (25): ARID1A, ARID1B, BCL10, BCL6, BCOR, CD79B, CLSTN3, CREBBP, CSNK1D, DDX3X, EZH2, HMGB1, HTT, IRF8, LRP10, MEF2B, MGA, RBM15, RHOH, RNF213, ROBO1, SOCS1, STAT6, TP53, U2AF1

Column: NIHMS790817-supplement-8.xlsx-Sheet1-Table_S5_Mutations_identified_in_custom_panel_genes_that_express_in_B_cells
Genes (160): ACACB, AFF4, AKAP13, ALMS1, ANXA1, ARHGEF2, ARID1A, ARID1B, ARRDC2, ATP10A, B2M, BBX, BCL10, BCL11A, BCL2, BCL6, BCOR, BIRC6, BRCA1, BRCA2, BRD8, BTG1, CARD11, CARS1, CBL, CCND3, CD22, CD36, CD58, CD79B, CDC50A, CIC, CLSTN3, CNOT3, COL7A1, CRACD, CREBBP, CSNK1D, CTNNA1, CUL7, DAZAP1, DDX3X, DEPDC5, DGKZ, DIP2A, DMD, DMXL1, DTX1, EDEM3, EP300, EP400, ETS1, EZH2, FANCA, FANCE, FAS, FASN, FBXW7, FCGBP, FNDC3B, FOXO1, FRYL, FTH1, FUBP1, GCN1, GNA13, GNAS, GRK2, GYS1, H1-2, H1-3, H1-4, H3C2, HELZ, HMGB1, HPS5, HTT, HUWE1, HVCN1, IKZF1, IKZF3, IL7R, INO80, IRF4, IRF8, ITPKB, KLHL6, LRP10, MDN1, MEF2B, MGA, MIA3, MON2, MYC, MYD88, MYH9, NCOR1, NCOR2, NIN, NKAP, NOTCH2, NRAS, NSD3, PASK, PAX5, PDE4DIP, PHF6, PIK3R1, PIM1, POU2F2, PRDM1, PRDM15, PTCH1, PTEN, PXDN, RAPGEF2, RB1, RBM15, RFXAP, RHOH, RNF213, ROBO1, RPN2, RRP1B, S1PR2, SETD2, SGK1, SIN3A, SMARCA4, SOCS1, SPEN, SPTBN1, SPTBN5, STAT3, STAT6, SYNE1, TAF1, TBL1XR1, TET2, TIGAR, TINF2, TMC8, TNFAIP3, TNFRSF14, TOPBP1, TP53, TPR, TRAF3, TSC2, TTC27, U2AF1, U2AF2, UBAP2, UBC, UBE2A, UBR4, UPF1, UPF2, USP19, ZNF142

Column: nihms790817.nxml--Gene
Caption: sequenced; 39 genes (21 expressed) were recurrently mutated in the tFL samples (Figure 1; **Table 1**)  Genes mutated in >10% tFLs (expressed in B cells)1KMT2D(MLL2)CREBBPBCL2EZH2TP53TNFRSF14CCND3HIST1H1EMEF2BCARD11SOCS1TAF1CD79BIRF8PIM1RNF213EP300KMT2C(MLL3)MYD88STAT3HIST1H2AMMIR142C10orf12EEF1A1HSPG2LEPRRRAGCSLC9A8ZNF208ZNF717
Genes (27): BCL2, CARD11, CCND3, CD79B, CREBBP, EEF1A1, EP300, EZH2, H1-4, H2AC17, HSPG2, IRF8, LCOR, LEPR, MEF2B, MYD88, PIM1, RNF213, RRAGC, SLC9A8, SOCS1, STAT3, TAF1, TNFRSF14, TP53, ZNF208, ZNF717

Column: NIHMS790817-supplement-5.xlsx-Table_S2-Table_S2_Genes_included_in_the_custom_capture_panel
Genes (490): ABCA7, ABCB1, ABL1, ACACB, ACSF3, ACSS1, ACTB, ACTG1, ACVR1B, ADAMTS18, AFF1, AFF4, AKAP13, AKAP8, AKAP9, AKT1, ALMS1, ANKLE2, ANKRD12, ANKRD17, ANXA1, APC, ARHGAP30, ARHGEF12, ARHGEF2, ARID1A, ARID1B, ARRDC2, ASPM, ASXL1, ATAD3B, ATF7IP, ATM, ATP10A, ATRX, AXIN1, B2M, BAP1, BAZ2A, BBS10, BBX, BCL10, BCL11A, BCL2, BCL2L10, BCL6, BCLAF1, BCOR, BCR, BIRC6, BLM, BLTP1, BLTP2, BOD1L1, BRAF, BRCA1, BRCA2, BRD2, BRD4, BRD8, BTAF1, BTBD3, BTG1, BTG2, BUB1B, CALR, CAMTA1, CARD11, CARMIL2, CARS1, CBL, CCND3, CCNH, CD22, CD36, CD58, CD70, CD74, CD79B, CDAN1, CDC50A, CDC73, CDH1, CDKN2A, CDT1, CELSR1, CENPE, CEP350, CHD2, CHD3, CHD8, CHTF18, CIC, CIITA, CLASP1, CLEC16A, CLSTN3, CLUH, CNOT1, CNOT3, COL7A1, CRACD, CREB3L2, CREBBP, CRTC1, CRTC2, CSNK1D, CTBP2, CTCF, CTNNA1, CTNNB1, CUL7, CXCR5, CYLD, CYP1A2, DARS2, DAXX, DAZAP1, DDX3X, DDX56, DENND5A, DEPDC5, DGKZ, DHX15, DIAPH1, DIP2A, DMD, DMXL1, DNM2, DNMBP, DNMT3A, DOCK11, DOT1L, DPF2, DPYD, DTX1, DYNC1H1, DZIP3, EBF1, EDEM3, EGFR, EGLN1, EIF4A2, ELP2, EML4, EP300, EP400, EPHA7, ERAP1, ERICH1, ERMARD, ETS1, EWSR1, EXOC4, EXOSC6, EZH2, FAM186A, FANCA, FANCD2, FANCE, FANCF, FAS, FASN, FBLN2, FBXO11, FBXO31, FBXW7, FCGBP, FGFR1, FGFR4, FLNC, FLYWCH1, FNDC3B, FOLH1, FOXO1, FOXO4, FRYL, FTCD, FTH1, FUBP1, GAK, GAS7, GATA2, GATA3, GCN1, GGA1, GIGYF2, GNA11, GNA13, GNAS, GOLGA3, GOLGA4, GPR82, GRB2, GRK2, GSE1, GTPBP8, GTSE1, GYS1, H1-2, H1-3, H1-4, H1-5, H2AC6, H3C10, H3C2, HCK, HDAC7, HEATR5B, HELZ, HERC1, HIVEP2, HIVEP3, HLA-A, HLA-B, HLA-C, HLA-DMB, HMGB1, HNF1A, HPS3, HPS5, HRAS, HSPA8, HTT, HUWE1, HVCN1, ICE1, ID3, IDH1, IDH2, IFI16, IGF1R, IGFN1, IGLL5, IKZF1, IKZF3, IL7R, INO80, INPP5D, INTS10, IQGAP1, IRF4, IRF8, ITPKB, ITPR2, JAK1, JAK2, JAK3, KANSL2, KDM2B, KIF1B, KIF4A, KLF2, KLHL6, KMT2A, KMT2C, KMT2D, KMT2E, KNL1, KNTC1, KPNA5, KRAS, KTN1, LAMP1, LCP1, LILRB1, LRBA, LRCH4, LRP10, LRRC7, LRRK1, MACF1, MALT1, MAP2K4, MAPK1, MARF1, MBTPS1, MCTP2, MDN1, MED12, MED26, MEF2B, MEN1, MET, METTL9, MGA, MIA3, MICAL3, MKI67, MLH1, MLLT10, MON2, MS4A1, MSH2, MSH6, MST1, MTG2, MTR, MUC4, MYBL2, MYC, MYD88, MYH11, MYH9, MYO18A, MYO1G, MYRIP, NBAS, NBEAL2, NCOR1, NCOR2, NF1, NF2, NFE2L2, NFKB2, NFKBIA, NIN, NISCH, NKAP, NOA1, NOC2L, NONO, NOTCH1, NOTCH2, NPIPB15, NPM1, NPR2, NRAS, NSD3, NTN3, NUMA1, NUP98, NVL, ODF2, OFD1, OGT, P2RY8, PABPC1, PACS1, PALD1, PASD1, PASK, PAX5, PAXIP1, PBRM1, PCBP1, PDCD11, PDE4DIP, PDS5B, PGAP2, PHF3, PHF6, PHKA2, PHRF1, PICALM, PIK3CA, PIK3R1, PIM1, PKD1, PLCG2, PLEKHA5, PMS1, POU2F2, PPP2R1A, PPP2R3C, PPP2R5A, PRDM1, PRDM15, PRKAR1A, PRKDC, PRMT6, PTCH1, PTEN, PTPN11, PTPRH, PUM1, PXDN, RAPGEF1, RAPGEF2, RASGEF1A, RB1, RBM15, RBM39, RBMX, RESF1, REV1, REV3L, RFTN1, RFX7, RFXAP, RGS12, RHOH, RNF103, RNF213, RNF40, ROBO1, ROCK2, RPN2, RRP1B, RTTN, RUNX1, S1PR2, SAMD9, SCAPER, SEC23IP, SENP6, SETD2, SETDB1, SF3A2, SF3B1, SGK1, SHKBP1, SHPRH, SIDT2, SIN3A, SMAD4, SMARCA4, SMARCB1, SMG7, SNRNP200, SNX19, SOCS1, SPEN, SPG11, SPTBN1, SPTBN5, SRSF2, STAT3, STAT6, STK11, STK4, SYK, SYNE1, TAF1, TAGLN, TARS3, TBL1XR1, TBP, TCF3, TDG, TET2, TIGAR, TINF2, TMC8, TNFAIP2, TNFAIP3, TNFRSF14, TNK2, TOPBP1, TP53, TPR, TRAF3, TRIP11, TSC2, TSC22D1, TSPAN32, TTC27, U2AF1, U2AF2, UBAP2, UBC, UBE2A, UBR4, UBR5, UPF1, UPF2, USP10, USP19, USP34, VHL, VPS13C, WDR76, WDR90, WHAMM, WRN, XPO1, YJU2, YY1AP1, ZC3H18, ZMYM3, ZNF142, ZNF500, ZNF521, ZNF600, ZNF608, ZNF708, ZNF830, ZNF85, ZRSR2, ZWILCH

Column: NIHMS790817-supplement-5.xlsx-Table_S2-Unnamed_2
Genes (136): ACSS1, ADAMTS18, AKAP13, ANKLE2, ASPM, ATP10A, BBS10, BCL11A, BCL6, CBL, CD58, CD74, CD79B, CDC50A, CDH1, CHD8, CHTF18, CIITA, CLEC16A, CNOT1, CNOT3, CREBBP, CRTC1, CTNNB1, CUL7, CXCR5, CYLD, DDX3X, DENND5A, DHX15, DIAPH1, DIP2A, DMD, DPF2, EBF1, EDEM3, EGFR, EGLN1, ELP2, EML4, EP400, ERMARD, EXOC4, FLNC, FOLH1, FOXO4, FRYL, FTH1, FUBP1, GNA11, GNAS, GSE1, GYS1, H1-2, H1-3, H1-4, H1-5, H2AC11, H2AC6, H3C10, H3C2, HDAC7, HMGB1, HSPA8, HTT, ICE1, IKZF1, IKZF3, INO80, INTS10, IRF8, JAK1, KANSL2, KDM2B, KMT2A, KMT2C, KMT2E, KRAS, LRBA, MAP2K4, MED26, MLH1, MSH2, MSH6, MTG2, MYH9, NFKBIA, NOA1, NOTCH1, NPIPB15, NTN3, PAXIP1, PDE4DIP, PDS5B, PGAP2, PHRF1, PIM1, PMS1, POU2F2, PPP2R3C, PRDM1, PRMT6, PTPN11, RAPGEF2, RB1, RBM39, RESF1, REV1, RFX7, RHOH, RNF103, RRP1B, S1PR2, SAMD9, SCAPER, SGK1, SMAD4, SMARCA4, SMARCB1, SMG7, SPG11, SRSF2, SYNE1, TET2, TIGAR, TMC8, TSC2, TSC22D1, U2AF1, UBR4, UBR5, UPF1, WHAMM, ZMYM3, ZNF830, ZRSR2

Column: NIHMS790817-supplement-10.xls-Sheet1-Unnamed_15
Genes (21): AKAP19, BCL10, BCL2, CABIN1, CARD11, CKAP2, CTNNA1, CYP1A1, FOXO1, H1-4, HMGB1, ING1, LYAR, MCTP2, MYD88, RAB3GAP2, RIOK2, S1PR2, SIN3A, TBC1D32, THOC6

Column: NIHMS790817-supplement-13.xlsx-Table_S10-Table_S10_Target_scan_predicted_targets_that_differ_between_WT_and_mutant_miR142_with_at_least_2_conserved_target_sites
Genes (35): AFF2, BLCAP, CD109, CDON, CLCN5, CNOT6L, CPEB3, CYLD, DMD, E2F7, EFCAB14, ELL2, ETNK1, FAM91A1, FIGN, FLRT2, FOXP1, GARRE1, HAS3, HS2ST1, MAML1, MYT1L, ONECUT2, PCDH19, PCGF3, POPDC1, SAMD12, SLC12A5, SMAD2, SNTB2, SYT6, TFAP2B, TNS1, TRIM2, WWC2

Column: NIHMS790817-supplement-13.xlsx-Table_S10-Unnamed_3
Genes (19): ARHGEF12, ATP13A3, BHLHE41, BTBD7, CAMTA1, DCAF12, DIAPH2, DNAL1, FZD7, HIPK1, LMX1A, MAP9, NEXMIF, PDGFRA, PRPF40A, SELENOT, SH2D1A, TMF1, ZFPM2

Column: NIHMS790817-supplement-13.xlsx-Table_S10-Unnamed_7
Genes (7): CCDC88A, MBD6, RBSN, SLC39A10, STAU1, TWF1, ZEB2

Column: NIHMS790817-supplement-13.xlsx-Table_S10-Unnamed_10
Genes (10): ASH1L, BNC2, CCDC6, DNAAF9, EML4, ITGB8, LCOR, RICTOR, USP6NL, WASL
